Paper: PMC9999576
Source: Rummagene, which extracts columns of genes from supplementary tables. Genes are given as human symbols even where the study used another organism, and not in the table's order.

Column: 13018_2023_3683_MOESM4_ESM.xlsx-Annotation-MyList; 13018_2023_3683_MOESM4_ESM.xlsx-Annotation-Gene_Symbol
Caption: identified as enriched, including 36 molecular function and 62 biological process terms (Additional file **4**)  Additional file 4. S4. Metascape result
Genes (447): ABCA13 ABCG2 ACCS ACOT11 ACR ADAM12 ADAM22 ADAM33 ADAM7 ADAMDEC1 ADAMTS16 ADARB2 ADCK5 ADGRE1 ADI1 AHNAK AKAP1 AKAP12 ALOXE3 AMACR AMN ANKRD16 ANKRD27 ANKRD30BL ANKZF1 AOX1 AP1S1 APOBEC3B AREL1 ARHGAP22 ARSD ASB10 ASB9 ASCC2 ASIC1 ATP6V1B1 ATP8B3 ATRX BAGE BAGE3 BAGE4 BAGE5 BBS9 BCAP29 BICRA BMP8B BRDT C12orf56 C2orf15 C9 CA9 CALML5 CAMTA1 CAND2 CARD14 CASP1 CASP5 CCDC102B CCDC167 CCDC197 CCDC6 CCDC71 CCDC88C CCHCR1 CCND3 CD300E CD52 CD55 CD82 CDCA4 CDRT15 CERS5 CES5A CFAP65 CHD9 CHMP4B CHN2 CIMIP2C CIROZ CISD2 CLCNKA CLEC18A CLEC4A CLGN CLIP3 CMYA5 CNGB3 COG5 COL15A1 CPAMD8 CPSF1 CPSF4L CRYBG2 CRYL1 CSAD CSMD3 CSNK1G3 CTBP2 CTNNA3 CTSH CUBN CXorf66 CYP1A1 CYP2B6 CYP4B1 DACT2 DBNL DBT DCC DCDC2C DEFA4 DENND5A DNAH12 DNAJC11 DOCK6 DRAM2 DSCAML1 DST DUS4L E2F2 EMID1 EML1 ENTPD7 EPS8L2 ERBB2 EXPH5 FABP2 FABP7 FAM151A FAM185A FAM209B FAM234A FAM43A FANCC FANCF FASTKD3 FAT2 FAT3 FBH1 FBN3 FBRSL1 FDFT1 FIG4 FMN2 FOS FOXQ1 FSCN2 GABRA4 GABRR1 GAL3ST3 GAL3ST4 GATA2 GBA2 GFPT2 GFRA1 GGT6 GJB4 GLB1L2 GNB4 GPHA2 GPR137C GPR156 GPR50 GPRIN3 GRIP2 GTF3C6 GTPBP6 GYS2 H1-3 HAL HDDC3 HFM1 HGD HMHB1 HS1BP3 HSPB7 IDO2 IGFBP1 IL10RA IL18BP IL1RAP IL33 IQANK1 IQSEC1 ISG20 ITGB1 ITGB7 ITPK1 JARID2 KCNJ15 KHDC4 KIAA1755 KIN KLHL5 KNG1 KRTAP10-2 KRTAP13-2 KRTAP27-1 LAD1 LAMA4 LAMA5 LAMB3 LAMC3 LDLRAD1 LINGO3 LIPT1 LOXL1 LPL LRRC17 LRRC20 LRRC34 LRRN2 MAB21L2 MALRD1 MAN2B2 MANBA MAP3K1 MAP4K4 MCAT MCM6 MCMBP MDM4 MICAL2 MLH1 MROH2A MRPL30 MSMP MTM1 MTNAP1 MTRR MUC12 MUC19 MUC20 MYO19 MYOG MZF1 NAAA NAPRT NAT2 NCEH1 NCR2 NDUFC2 NDUFC2-KCTD14 NEB NEBL NHEJ1 NIBAN2 NLRP8 NOC3L NOMO1 NOTCH4 NPR3 NUBP1 NUBPL NXN ODF1 OR1L1 OR2F2 OR2L13 OR2L8 OR4N4 OR52I2 OR56B4 OR6B3 OVOL2 P2RY4 PABPC1L PAEP PALLD PARD6B PCARE PCDHA8 PCDHB10 PCDHB12 PCDHB13 PCDHB2 PCDHB3 PCDHB4 PCDHB5 PCDHB8 PCM1 PCP4L1 PDE12 PDE5A PDE6C PDE8B PDLIM4 PEX12 PGAP3 PGPEP1 PIGB PIKFYVE PKD1L2 PLAAT3 PLAUR PLCE1 PLCH2 PLGLB1 PLGLB2 PLXDC2 PNLIPRP3 PNMA2 PNPLA1 PODXL POLE4 POU6F2 PPA2 PPP1R36 PRAMEF4 PRDM10 PRIM1 PROZ PRR15 PRSS48 PRTN3 PSG11 PUS3 QRSL1 QTMAN RAPGEF4 RASGEF1A RBM11 RBMS3 REXO1 RFX8 RGPD1 RGPD3 RGS8 RIF1 RIGI RIPPLY2 RIT1 RLIG1 RNASE7 RNF175 RPL14 RXFP4 SACK1G SAMD14 SCAPER SCD5 SCOC SDCCAG8 SEC23IP SEPTIN8 SERPINA9 SERPINB10 SERPINF1 SETDB2 SETDB2-PHF11 SFMBT2 SFXN5 SGK2 SIPA1L3 SKIL SLC1A2 SLC22A24 SLC22A4 SLC25A12 SLC25A26 SLC2A4 SLC30A2 SLC35F3 SLC36A3 SLC39A2 SLC43A2 SLC4A11 SLC5A7 SLC9B1 SLCO1B3 SLCO4C1 SLFN14 SLITRK2 SLMAP SMYD4 SPATA31C2 SPEG SPHKAP SPP1 SRRM2 SRRM5 SRSF12 STARD13 STARD3 STEAP1B STK10 STON2 STXBP3 TACR2 TARBP1 TASOR TBC1D26 TBXT TCF12 TET1 TGFBR3 TGM2 TGM5 TH THAP3 THBS2 THOC5 TIMM23 TK1 TLR10 TMEM132B TMEM260 TMPRSS3 TNC TOPBP1 TRANK1 TRAP1 TSGA10 TTLL7 TUBA4B UBXN11 USP17L7 USP53 VEZT VIT VPS33B VWA3A WAPL WDR62 WDR72 WDR91 WWC2 XKR5 XPOT YEATS4 ZNF14 ZNF347 ZNF382 ZNF429 ZNF474 ZNF557 ZNF614 ZNF615 ZNF626 ZNF727 ZNF740 ZNF761 ZNF773 ZNF777 ZNF79 ZSCAN18 ZSCAN20

Column: 13018_2023_Article_3683.nxml--GeneName
Caption: results in Additional file 1, the corresponding genes of SNP IDs in Additional file **2**  SNV characteristics of the 20 most significant exon regionsCYP4B1PDLIM4RGPD3MAP3K1TMEM260REXO1HS1BP3ATP8B3BICRAC1orf127TGFBR3KCNJ15TRANK1RNASE7CASP5MANBA
Genes (16): ATP8B3 BICRA CASP5 CIROZ CYP4B1 HS1BP3 KCNJ15 MANBA MAP3K1 PDLIM4 REXO1 RGPD3 RNASE7 TGFBR3 TMEM260 TRANK1
